Paper: PMC9138398
Source: Rummagene, which extracts columns of genes from supplementary tables. Genes are given as human symbols even where the study used another organism, and not in the table's order.

Column: biomolecules-12-00734.nxml--Target_Protein
Caption: [31,32,33]. Both molecules specifically block VEGFR2 activity at a concentration of 10 nM (see **Table 1**)  Characteristics of inhibitorsVEGFR1VEGFR2VEGFR3FGFR1FGFR2FGFR3PDGFRαPDGFRβc-Kit
Genes (6): FLT1 KDR FGFR3 FGFR1 FGFR2 FLT4
